Paper: PMC13353067
Source: Rummagene, which extracts columns of genes from supplementary tables. Genes are given as human symbols even where the study used another organism, and not in the table's order.

Column: v1.xml-Table_2-Gene_s
Genes (5): ABCA3 FOXF1 NKX2-1 SFTPB SFTPC
